Gene lists read by software from the paper's tables and supplementary files (Rummagene). Names were converted to human gene symbols, whatever the organism studied; row order is not kept.

Genes (25): AP2S1, ATP2B4, AURKA, CASQ2, CCNA2, CCNB1, CDC20, CDK1, CRYAB, DMD, HJURP, KIF11, KIF20A, KIF2C, KPNA2, MAD2L1, PLAU, SBSPON, SH3BGR, SLMAP, TAGLN, TCEAL2, TPM1, TUBA1C, UBE2C
Column: 13040_2022_Article_306.nxml--Gene
Caption: chance indicated by the Dummy classifier, ensuring the safe application of the procedure. Table **11**  Occurrencies of the gene ranked most important by the six pipelines. Last column sums the number of times genes were top ranked by both PA and RFECV proceduresKPNA2KIF11DMDSLMAPTAGLNSH3BGRCCNB1CDK1KIF20ACDC20CRYABMAD2L1AURKAAP2S1TUBA1CTCEAL2PLAUATP2B4KIF2CCASQ2TPM1CCNA2UBE2CHJURPSBSPON

Paper: PMC9523990
